Source: Rummagene, which extracts columns of genes from supplementary tables. Genes are given as human symbols even where the study used another organism, and not in the table's order.

Genes (12): LMNA, MYBPC3, RBM20, DES, PLN, MYH7, DMD, SCN5A, TNNT2, TPM1, TTN, FLNC
Column: 0066-782X-abc-120-10-e20230174.nxml--Gene
Caption: phenotype. 7 These genes encode proteins that function in various structures of cardiomyocytes ( **Table 5**)  – Description of genes related to DCM, encoded proteins, and the region of the cardiomyocyte where they are foundLMNARBM20PLNFLNCDESDMDTTNMYH7TNNT2TPM1MYBPC3SCN5A

Genes (8): TPM1, TNNT2, LDB3, TNNC1, MYBPC3, ACTC1, TNNI3, FLNC
Column: 0066-782X-abc-120-10-e20230174.nxml--Gene_1

Genes (7): DSC2, EMD, TMEM43, DES, RBM20, BAG3, DMD
Column: 0066-782X-abc-120-10-e20230174.nxml--Gene_2

Paper: PMC10697682
